Source: Rummagene, which extracts columns of genes from supplementary tables. Genes are given as human symbols even where the study used another organism, and not in the table's order.

Genes (56): CDX1 CITED2 CSRP1 CTCFL DNMT3B DUX4 EGR4 ELF4 EPAS1 ETV1 FOSB FOXA3 GATA2 GATA3 GLI2 HES6 HEY1 HIRA HOXB4 HOXC13 ISL1 LHX4 LMO1 MAFB MSX1 MSX2 MYOD1 NANOG NANOGP8 NEUROG1 NKX2-1 OLIG3 OTX2 PAX1 PHC1 PHC2 PIAS3 POU4F3 POU5F1 PRMT8 PRR7 RFX2 SALL2 SNAI2 SOX2 SOX7 STAT3 TFAP2B TRIM22 TRIM65 VGLL1 ZIC2 ZNF101 ZNF589 ZNF641 ZSCAN10
Column: 1752-0509-5-53.nxml--Symbol
Caption: described in Methods, the microarray data set for human stem cells was collected from **1**  TF cluster identified with pluripotency of human embryonic stem cellsNANOGNANOGP8SOX2POU5F1DNMT3BCSRP1CTCFLZNF589PHC1SALL2HES6TRIM65PHC2ZFP206ELF4HIRAZNF101ETV1CITED2OTX2HOXB4TRIM22LOC653441FOXA3NEUROG1EGR4DUX4FOSBTITF1MYOD1PAX1POU4F3GATA3HEY1CDX1EPAS1GATA2GLI2HOXC13ISL1LHX4LMO1MAFBMSX1MSX2OLIG3PIAS3PRMT8PRR7RFX2SNAI2SOX7STAT3TFAP2BVGLL1ZIC2ZNF641

Paper: PMC3101171
